Paper: PMC12287311
Gene lists read by software from the paper's tables and supplementary files (Rummagene). Names were converted to human gene symbols, whatever the organism studied; row order is not kept.

Column: 41598_2025_12111_MOESM1_ESM.docx-0-Gene
Genes (12): GAPDH, IL17A, IL1A, IL20, IL22, IVL, KLK5, KRT10, KRT72, NGF, S100A9, TAC1
